Source: Rummagene, which extracts columns of genes from supplementary tables. Genes are given as human symbols even where the study used another organism, and not in the table's order.

Genes (6): ABL1 CXCR4 HSP90AB1 JAK1 JAK2 STAT3
Column: fonc-15-1687690.nxml-Table_1-Target_Name; Table1.docx-0-Target_Name

Paper: PMC12861894
